Paper: PMC10796100
Gene lists read by software from the paper's tables and supplementary files (Rummagene). Names were converted to human gene symbols, whatever the organism studied; row order is not kept.

Column: AD-15-1-295-s.pdf-0-Primary
Genes (6): TNXB MYH11 PECAM1 RGS5 LOX CD74
